Source: Rummagene, which extracts columns of genes from supplementary tables. Genes are given as human symbols even where the study used another organism, and not in the table's order.

Genes (87): TAGLN, BCAR3, SPARC, AJUBA, NEK6, PEA15, COL3A1, DKK3, PROCR, TRIO, COL4A1, CDKN2A, PCSK5, FDPS, F3, FSTL1, CCN2, LCP1, IL6ST, FN1, ANXA5, FOSL2, NR1H3, ADAM9, PLAU, PMEPA1, LOX, PLOD2, FHL2, TWSG1, EBF1, MYLK, CCND2, NUDT1, CXCL8, THY1, NCDN, PDE8A, VCAN, ANXA2, PRSS23, NRP1, CCN1, EFEMP1, CAV2, VCL, MYH9, CALD1, GJA4, GJB1, SDC3, PPP3CC, PDS5B, TGFB2, ITGA3, SDC4, RAB31, RND3, DNAJA3, PLAUR, LAMC1, CCL2, PDE2A, MT2A, CAPN2, CORO1A, CAV1, THBS1, IGFBP5, PLK2, ITGB1, SPOCK1, NNMT, SERPINE1, GNG12, EPCAM, ITGA6, COL4A2, GJA1, ACTN1, RGS12, APOD, MAP1B, ANLN, ADAMTS1, TPM1, GNA12
Column: 1471-2105-10-34-S5.xls-Set1_Ross_data_set-Unnamed_1; 1471-2105-10-34-S6.xls-Set1_Ross_data_set-Unnamed_1
Caption: to cellular movement, connective tissue development and cell-to-cell signalling and interaction (see Additional files **5**)  Additional File 5Biological functions from Set 1 for the Ross data set. Biological functions significantly over-represented in the gene lists selected from the Ross data set by the three methods CCA-EN, CIA and sPLS (Set 1 of gene lists). Only the biological functions with a p-value lower than 0.001 for all three methods are presented. "x" indicates how the genes were selected. The analysis was performed using Ingenuity Pathways Analysis application which evaluates the over-representation of functional categories through a right-tailed Fisher's exact test  Click here for file

Genes (109): SDC4, MT2A, EIF4B, HLA-A, IL32, DYNLT1, LAMP1, ANXA5, MYH9, SERPINE1, CD151, STAT1, AKR1B1, TUBA1A, ILK, CCN1, DUSP1, ZYX, PFKP, ITGB1, FN1, PGM1, S100A10, LGALS1, PPP2CB, TAX1BP3, CAP1, TM4SF1, EXT1, LOXL2, MT1H, CD63, UCHL1, PFN2, CAV1, TMSB10, VCAN, SPARC, ALCAM, FSCN1, CYB5R3, ACTG1, LGALS9, ANXA2, TAGLN, FSTL1, IGFBP3, PLEC, TRAP1, ANP32A, CD3D, MAP4, CAV2, CD53, MYB, C1S, COL6A3, PEA15, ACTB, DSTN, THY1, VIM, TPM2, CKAP4, PLAU, CAPN2, HSPB1, ACTN1, VCL, EMP3, MMP2, TUBB3, CD70, RAC1, MVP, COL4A2, MT1E, COL1A1, CDC20, COX5A, CORO1A, COL4A1, GPX1, RAB2A, FERMT2, S100A2, TPM1, UGCG, HLA-B, TGFBI, PTPRCAP, COL6A1, RHOC, LASP1, PRDX2, ADAM9, LCK, RAB1A, COL6A2, ADA, ANXA1, CCN2, RAB13, MCM7, PLAUR, NNMT, RRAS, COL5A2, ID3
Column: 1471-2105-10-34-S6.xls-Set1_Staunton_data_set-Unnamed_1
Caption: movement, connective tissue development and cell-to-cell signalling and interaction (see Additional files 5 and **6**)  Additional File 6Biological functions from Set 1 for the Staunton data set. Biological functions significantly over-represented in the gene lists selected from the Staunton data set by the three methods CCA-EN, CIA and sPLS (Set 1 of gene lists). Only the biological functions with a p-value lower than 0.001 for all three methods are presented. "x" indicates how the genes were selected. The analysis was performed using Ingenuity Pathways Analysis application which evaluates the over-representation of functional categories through a right-tailed Fisher's exact test  Click here for file

Paper: PMC2640358
